Paper: PMC12292540
Gene lists read by software from the paper's tables and supplementary files (Rummagene). Names were converted to human gene symbols, whatever the organism studied; row order is not kept.

Column: biomedicines-13-01577.nxml-Table_1-Gene
Genes (11): CCNA1, CDKN1C, CREB1, FOS, HSPA5, JUN, KSR1, MAP2K6, MAPK8IP2, MRPL19, SFN
